Gene lists read by software from the paper's tables and supplementary files (Rummagene). Names were converted to human gene symbols, whatever the organism studied; row order is not kept.

Genes (6): PLAGL1 NNAT MEST SGCE PEG3 IGF2
Column: geg-8-2016-059.nxml--DMRs; GEG-8-2016-059-s001.docx-1-Table_2s_Mean_methylation_for_DRMs_of_9_imprinted_genes_in_the_analysis_sample_and_sample_excluded_from_analysis
Caption: The results of the regression analyses (**Table 3**)  Results of multivariate multiple regression for the effects of DNA methylation on infant temperamentINTERNALIZINGestH19IGF2MEG3MEG3-IGMESTNNATPEG3SGCEPLAGL1

Paper: PMC5127604
